Paper: PMC9605867 (part 1 of 2)
Source: Rummagene, which extracts columns of genes from supplementary tables. Genes are given as human symbols even where the study used another organism, and not in the table's order.

Column: 41586_2022_5275_MOESM3_ESM.xlsx-ST5_-_COJO_-_HIS-Unnamed_18
Caption: We performed genetic analysis of up to 5,380,080 individuals from 28**1**  This file contains Supplementary Tables 1–16
Genes (1046): KCNQ1 CACNA1D SYCP3 MYOF E2F7 ENPP2 PLEKHG4B ZFAT CNBD2 CSGALNACT1 ZNF608 RPE PRIM1 SAMD4A POU6F1 REST FLNB CSGALNACT2 OSER1 TSEN15 RRAS2 TMEM18 HOXD1 SPRED1 ARID2 PTDSS2 PPP1R3B SMOC2 TPH1 LINGO1 SKAP1 MBL2 KDM2A COL14A1 RYBP NUFIP2 PPP4R2 PPP2R2A AGAP1 SPPL3 FANCD2 TOP2B ARHGAP12 FGF1 NFRKB NFATC1 PARP12 KCNB2 COL11A1 UTP6 EMC3 DYSF GRB2 ZMIZ2 ALDOA STARD10 CRY1 MAP2K2 ZNF143 GH2 C2CD4A RFLNA CBX6 BNC2 GNG7 MYCN CCND3 RAB3GAP1 FOXO3 STRBP WDR81 GLT8D2 KDM4B DNMT1 TMEM38B C1orf21 CYTL1 KIF17 KPNB1 SLC9A2 ATP6V0D1 GALR1 OSCP1 TNRC6A C1orf115 NFIL3 WDR1 ZRANB1 APOLD1 AMT ERG CRIM1 COMMD7 LCOR HAAO COA4 SIX1 PMPCA DPF2 SAMHD1 EBF1 DAB2IP TACC3 B3GNT8 EXOC6B PBX4 ADAMTS17 INSR KIF1A KIF1B MPHOSPH6 PLEKHA6 ESR2 PDE3A IHH NDRG2 SEM1 SSBP2 CHMP3 PCSK5 BPTF MPPED2 NKX2-6 NEU3 CBLB CNOT4 DNAJA2 SPAG17 GALNT1 OR14J1 TMEM107 USP39 CCDC91 PHF21A SLC7A2 PLCD1 OPN1SW SLC22A3 KIAA1614 PMCH ZNF420 TLR9 BCKDHB QNG1 LAMA2 CLOCK MYO9B EIF4E2 RUNX2 LRMDA TRAM2 CSNK2B IST1 SLF2 COL6A1 CTIF STK39 GIGYF2 IGF2BP2 TRA2B TIMP3 USP22 SLC38A9 NTRK3 GOSR1 CENPW TYK2 DOT1L MTRFR PRICKLE2 ZFPM2 PTP4A2 TC2N FOXP1 RDM1 SCYL2 TBX18 DOP1B NPR2 PAX9 PTPDC1 CYP19A1 GCLC PXDN CCND2 PLA2G6 CCDC66 ERC2 GFPT2 FADS1 IFT52 HIBADH ADAMTS3 ATG9B MEF2D NTAN1 ATRNL1 TRIM32 COL6A3 TNS2 MKLN1 CHSY1 BPIFB4 SATB2 XPO7 PPP2R5E BAG6 SLC16A9 IGF2BP3 NR3C1 TSPAN9 PABPC1L TRPM6 LMF1 ZNF827 CARD11 AOC1 MC3R SAMD3 GOLGA3 WNT4 NPR3 COL27A1 AAMDC TMEM229A KATNAL2 ZNF829 DNAJC6 ATP13A2 HAO1 TBX15 TENT4A LPGAT1 NUDT7 USP7 BMAL1 CLNK DIDO1 CLEC3A HDAC9 TCP11L2 ITGB8 ADAMTSL3 NOG LATS2 GCFC2 NCOA2 TAF4 MXD4 ANKRD9 ACAN SYTL2 KLF11 FHOD3 DNM3 ATF7 CBFA2T2 POLR3H LMO1 UBE2D2 PRDM6 HOMEZ SMAD6 TENT5A L3MBTL3 WDR25 SERPINF1 SUB1 GIPC2 DLC1 NID2 RAI1 SMOC1 PAPPA MARCO TUT7 RASGRP3 ZDHHC7 PCDH18 KPNA3 GLIS1 NAV3 PSMD2 ZNF483 CISD1 RGS12 MPP3 ELF2 CCSER2 ADAP2 CCND1 SFMBT2 CLCN3 DGUOK DUOX2 MXD1 ANAPC10 LIN28B FYN PPP3R1 PSTPIP1 AGTR1 SRPK2 PHLPP1 CALCA ACSS2 EYA4 PCNT RERE UBE2Z KCNE2 CS ARHGAP31 TBC1D22A HAS2 COL25A1 NMBR LAPTM5 CROCC HEY2 TMOD4 COL24A1 STK35 ZNF878 MTERF4 SKI LRTM1 WNT7A MYO1F TGFB2 IGFBP3 FGF11 PIP4K2B CARS1 CPED1 FAM53B CDK14 ISG20 AXIN1 CRNKL1 PCNX1 AKAP13 LDB1 EPDR1 DSCC1 MATN2 LRP10 KCNJ15 ACKR4 TET1 ANP32E ASPN DEMA1 NR5A2 INPP1 ACAP1 ITPR3 HRC NEB ID4 INS PKDCC MUC19 GCH1 EMP3 PDCD4 GCDH PFKFB2 MYEOV IMP3 CDON ADAMTS6 INTS9 MGMT FAM76B EXTL3 EVX1 HMGXB4 BCL7A COL9A2 SLC25A37 SDC1 WWOX CYTH1 SLC12A2 FRS2 CCR3 SMIM30 TMEM270 CAPZB CDH4 IQGAP1 CKLF FGF18 E4F1 NNT NUDT6 BCL9 PIK3R1 KLHL26 PRLR SNTB2 AOAH PRKG2 MAP3K1 IGF1R DNMT3A ZNF678 ZNF507 HDAC11 LILRB5 OSTN CADPS2 CPLX4 HES7 INO80C PPM1B SDR16C5 POLR1F JARID2 DMAC1 IRS1 COL16A1 FBXW11 CDK10 BMPER SSH2 SLC17A2 FBN1 ASTN2 DLG5 RPS9 ZNF521 SNED1 SOX5 FNDC3B DENND2A ZCCHC24 ADAMTS10 ZBTB38 THADA TPCN2 CDC14B GPR139 TNRC6B UBAP1 GAB1 PWWP2B LPAR1 PALM2AKAP2 PEPD TRPS1 ST7L RYK ADGRV1 SEC16B GNA12 ATR CYP26A1 ILRUN PRR12 GMDS SH3GL1 NEDD4 SLC5A12 PDIA4 SERPING1 SIRAL2 ACOT11 CHCHD3 SAMD8 NUP153 RNLS MVD MFGE8 CRADD PMFBP1 MYPN TNPO1 RARB FAR2 CLDN22 RREB1 FGFR4 VANGL2 VCL SF3A3 GRINA NUCKS1 SMAD3 EMSY TOP1MT COL6A2 BANK1 JPH1 OSGIN1 CTBP2 KCNK2 OR10A5 CA3 MYO9A LAMC1 RFT1 STK4 PTK7 GYPA DEPDC5 PCDH10 SLC24A3 PDE5A CPPED1 H2BC11 BPNT2 ITGB1BP1 SLC4A1 RSPO1 LYNX1 TLE1 ARHGAP21 FBXW10B ANAPC16 ADCY2 TXN CREBRF ARHGEF19 TIRAP H2BC9 KDM4C LPP SERPINH1 C1QTNF4 HGFAC HIPK2 VGLL2 IGSF11 LRCH1 LETM2 SCUBE1 MEGF9 ACTRT2 LTBP2 ZAP70 GASK1A CCDC3 NIPBL ADAM9 RALGAPA2 MACO1 CKAP4 TET2 ABCB4 SCARF2 CCDC169 SORBS2 POLD3 NATD1 GRIN1 RSPO2 CREB5 MRPS12 CATSPER3 PLEKHM3 NOSTRIN ZBED6 NCF2 CDC42BPA TRIM31 TNC SERTAD2 PCSK1 CPN1 PPFIA2 TTLL5 GHR SLC16A7 ETV6 PCOLCE2 PATJ GNGT2 TPRA1 CCDC85A FMNL2 PDE8A B3GAT2 CEP152 PTHLH SPTY2D1 LMNA PIEZO1 PPP1R21 GJA1 SPRED2 PRKCE EPB41L2 CHD8 EPHA4 PTCH1 NRSN1 COL2A1 TRAF3IP2 CRISPLD2 GNAS MYO1D FRZB STN1 SPTBN1 NEFL TENT5C DSE PAMR1 PLEKHA1 ZNF213 STARD13 DSCAM FRYL AKR1C1 PLAG1 RFX7 FLII CUX1 CEP120 SLC22A5 ANP32B TPO CIMIP6 KLHL25 TP53 PDE11A SPRY4 LTBP1 CGNL1 ISM1 CTNNB1 CD2AP STAG1 SLC68A1 GASK1B EXOSC9 GPATCH2 SOCS5 BCL6 RBL2 ABHD15 FGF3 GABPB1 MARCKS INO80 NUCLEOLIN CST5 FLI1 SMIM23 SUPT3H MRPL1 PRPS1L1 MTPAP LUM DMP1 MARK3 BMPR2 ADAM28 P4HA1 ADAR CCL21 IL27 SUDS3 LUZP1 LAMB2 QSOX2 CBX4 DCC ZNF423 MAPK1 TOX DDX6 TCF7L2 GRIK1 CTDSP1 CCNL1 LOXL4 MSRB3 MAP4K3 GLS DAB2 NCKAP5 BAG3 CPNE7 MLH3 TPPP3 ATXN10 FILIP1 ZNF500 LCORL SHH OSBP2 IGFBP4 NRG3 QKI INSM2 THBS2 PAM CREB3L3 CRELD2 LPAR6 CTDSP2 GRM1 COBL NUDT5 WWTR1 ANKS1A NPVF PKN2 CDKN3 NPPC SRI CCDC77 GAB2 ECE1 VWA3B JAG1 PLOD2 ZBTB34 GSDMC CCDC88A MTOR SMCHD1 IL11 SMURF1 MET KIAA2013 CAMKMT KMT2B EIF3H CPZ PLPP3 FOXE3 MECOM RORA HMGA2 HIVEP1 RAI14 NBL1 UBE2E3 BMP2 EFEMP1 SMAD7 DCST1 TACR3 STX8 MEOX1 TRIB1 SPATA31D1 STARD3NL NSD1 DCAKD ZBTB4 OPN4 ANXA1 RSRC1 RASA2 RHOBTB3 SBF2 ACVR2A GHSR DOCK5 PRDX3 METTL8 SPATA31C2 SMPD2 WSB1 RPL5 AGRN ADCY3 PTPN14 MTTP CWC22 TGFBR1 ZNF710 TEAD3 PSORS1C2 ATP1B1 FUBP3 LIMS1 ROR1 CLSTN2 KAT8 NR2F6 TNS3 PARN TFB1M FGFRL1 MTMR11 PPARD RAD51B BOK CNTLN ZIC4 CRK RPN2 DOCK3 ARHGEF38 KIF9 SLC44A2 TBX20 SCP2 PTPRG MYLIP LMTK1 C17orf67 TLCD5 AKR1A1 LIN28A NCALD NOX4 IKZF5 FBXW7 TPD52 NFE2L1 ADAMTS2 SERPINE2 SCFD1 ZFHX3 RIPOR2 GLI2 GABRA2 NT5DC1 NEK7 ZNF831 PRDM13 ARHGAP32 TCP11 PIP4K2A TULP4 FGFR2 GPR151 MED13L ZNFX1 KCNJ12 TEKTIP1 PHF20L1 SYMPK FAF1 SUGP1 CFDP1 BST2 OTUD4 PROSER2 CDK17 NHSL1 SPATA31H1 DROSHA CAMK1D TPTE2 PDE7B CFAP44 ARFGEF2 SKP2 NGDN MTHFD1L OR2S2 JHY APP CAP2 CCNJ SLC28A3 PPP2R5A BMP6 VGLL3 FERMT1 MC4R ENG KLHL24 AMOTL2 IGF1 LEPROT FBN2 STON2 INSM1 SACK1B INTS1 TEKT5 POLR2E ATAD2B DAAM1 PEX2 GNPTAB TCF12 MOXD1 ADAD2 GAL SNX29 GNPDA2 AP3B1 EZH2 LRRK1 SNX16 NUCB2 DPT CSMD1 FOXD2 NUP37 PALD1 FER RAB28 H6PD ANAPC13 PCGF5 GDF5 SNAP91 SLC45A4 MRPL42 PAPPA2 DIS3L2 CAV1 SCARA3 XRCC1 SMARCA5 DIAPH3 CR1L ITPK1 TARS1 ATF1 HEXIM2 RORB PTPRF IGF2 ATG7 SOCS2 CD79B THOC1 PHACTR2 ZFP64 PML AFF1 CPN2 MACF1 NR5A1 DLEU7 UGGT1 ZMIZ1 CABLES1 SPSB1 DRAM1 NFIC CNIH4 RFC1 ETS1 ZFP1 VRK2 CHP1 KCNJ2 SMIM29 PAFAH1B2 MAB21L4 SMOX ADGRG6 ADAMTS19 RGS3 ESR1 SLC1A7 GRB10 SSTR5 CRHR1 CCNE1 TMEM245 ADGRE2 HIVEP3 SUCLG2 TASOR2 DDAH1 UBR3 LHPP CYBRD1 ZNF438 FST ATF7IP PARP1 KDM6B MKRN2OS LOXL2 SNAI1 APC RUNX3 DIAPH1 SACK1E IL17RD TMEM200A KCNE4 HNRNPD TLK1 ZHX2 METRN HIKESHI PRRX1 TRIP11 RSRC2 BRAF EMP1 PNPT1 NINJ2 FOXO1 PHTF2 SAXO1 BANF2 CDKAL1 ARSJ CUL1 HS6ST3 ANO1 TRIAP1 CD163 MICAL3 INHBA PDE10A NFATC4 ADCY9 ZNF638 TEAD1 TMEM259 HSD11B1 N4BP1 SLC38A4 TUBA4B ARMC2 ZNF460 OTUD6B FAF2 ADRB1 KLF2 COPG1 ING1 B4GALNT3 SRRT PSD3 SNAI2 CDK6 DYM CSF2 CRISPLD1 BRD3OS HKDC1 SETBP1 SP3 ARID3B CPOX EVA1B LPXN

Column: 41586_2022_5275_MOESM3_ESM.xlsx-ST6_-_COJO_-_EAS-Unnamed_18
Caption: We performed genetic analysis of up to 5,380,080 individuals from 28**1**  This file contains Supplementary Tables 1–16
Genes (649): NEUROG2 FBN1 VGLL3 ISM1 DENND4A CEP120 PITX1 PCSK5 NUCLEOLIN TRIP11 AGAP3 SOX6 PHF20L1 IGF1R KCNE4 ULK4 P4HA2 SSBP3 ZNF143 FERD3L ELF1 ERGIC2 ATF7 RGS12 CTNNAL1 HMGXB4 POU5F1 PKM KBTBD2 RFLNA ARSJ TET1 UBXN2A SHF CD164 EXTL3 PAPPA2 ZIC1 ILRUN C17orf67 PRODH ITPKB CD79B MNAT1 LTBP1 WDR72 ZFP1 PLCB1 NOX4 GOLGA3 PPP4R2 WASHC3 CAMK2G CEP152 CABLES1 PRKG1 CYP26B1 PSMG1 SLC7A6 ZNF521 FANCI ADCY9 TRIM66 AXIN2 NEDD4 SOCS2 ST8SIA3 FBXW11 SALL2 SEMA6D GATAD2A DIS3L2 MESD GCLC ZCCHC24 MYCN ARHGEF40 NCAPG SIX1 SUN2 TREH SLC25A37 MRC2 ZGPAT TMUB2 NUDT4B SPRED1 SMOC1 AFP TSEN15 PAPPA IL17RD MFGE8 RC3H2 SYN3 AMIGO2 DPY19L3 GSDMC FLI1 ZKSCAN1 PDE9A SLC44A2 COL2A1 MC4R ZBTB38 ITPR2 NPVF GPAM TMEM88 PDE4D SIRAL2 FRYL TOX PIP4K2A RBL1 SOCS5 DGKH BCL2 FANCD2 PSMB4 DSE SPRY2 TGFB2 DCAF16 CFAP299 KCNG3 HDAC9 PKD2 CTIF KCNJ15 XRCC1 NPPC RNF169 ETV3 FOXO1 ATF7IP PTPRG PPM1B KDM4C AQR ANK3 CFAP65 NFIA HMGA1 WARS2 CAPRIN2 RFT1 SLC22A3 NREP PRIM1 STARD3NL TADA1 IPPK SCARF2 PKN2 AMOTL2 TMEM270 KLHL42 TMEM244 APOLD1 BICRA DOCK5 CTDSP2 EYA4 TBX4 KLC4 ANP32B TENT2 CCND2 EBF3 AP3B1 IGFBP4 GDF5 SLC35B4 ZNF713 FAF1 ZNF710 DEF6 FNDC3B ZNF567 SPTBN1 LRRK2 GTF2B PTPN14 CCDC25 HLX IGFBP5 FAM20A ZCCHC14 DAAM2 PRSS38 VWA7 GNPDA2 PREX1 PISD KCNE2 HABP4 SMOX RAB28 BMP6 DCAF11 ITIH1 HLA-DQA2 LRIG3 PODN TCHP PDS5B ADAMTS6 ST3GAL4 CRYBA4 VAMP8 EMILIN3 MAP2K5 RFX6 THBS2 PRKCA POLR2A KLF5 BPTF PPP2R5E MYO1F CHAF1B LCOR MARK3 PRKD3 PLOD2 CCND1 LOXL1 ZNF827 HOMEZ NAA25 THAP4 IL17RC ZRANB1 MAPK13 SHOX2 GNAS LOXL4 GLCCI1 MOXD1 TXNDC17 EIF1AD MYO6 GH1 HOXD4 COPB1 MAPK1 CIMAP1C ITGB8 SLC5A12 DOT1L POLR1F OSTN ASB7 ACAN IFT52 GHSR THOC1 CDON INPP5B TRPS1 CHST11 TULP4 ETV6 MPHOSPH6 ANXA7 MN1 GRB10 SLC45A3 SDR16C5 ADAMTS5 ITPK1 BMP4 RAPSN H1-3 ZNF462 FAF2 SATB2 ABCE1 VAMP2 PLEKHA1 COL1A2 ZNRF3 GIP BNC2 TRMT44 CPZ CKAP4 BCKDHB GADD45G ISG20L2 ABCC10 DUSP29 LAMA2 MRPS24 ACBD4 C8orf34 SMG6 CYP19A1 NSF POLR3E MEIS1 MSRB3 PRRX1 PTHLH LNX2 GJA1 MIER1 ANGPTL7 JHY MSI2 AAGAB SETD9 STAT1 CRADD ZZZ3 CNOT4 SLC38A4 IGSF11 FRS2 NET1 FGF18 GFPT2 NOL4 GHR COG6 CLIP1 SLC25A21 MYPN GALR1 PTCH1 POLD3 DNTTIP1 CMTM4 SETD1B GLIS1 NOSTRIN ADCY3 PDCD11 SAMD4A C2CD4A CRIM1 IGFBP2 ZMIZ1 NPR2 SMIM23 NFATC4 KLHL27 JCAD HHAT RORA MXD4 CENPT ELK3 ANAPC13 LHFPL2 MYEOV FGFR4 DDR2 SLC71A2 ANAPC16 SPRYD4 UNC13C CTDSPL PARP9 QKI ZNF638 NEUROG3 EFEMP1 CD163L1 DCBLD1 CD68 ZNF7 WNT4 ESR1 PIK3C2A TUBA4A TMEM38B TC2N TAF2 EXOSC9 CSGALNACT1 LIN28B CRPPA LOXL2 LCORL ADAMTS17 DLG5 DIAPH1 MAP3K7CL TRA2B CLIC4 CADPS2 ZRANB3 DUSP16 SMAD3 ATAD5 TARS1 GCKR PLEKHA6 EZH2 MAP2K6 DNMT1 CNPY2 WWOX MRPS12 TRIB1 SPRED2 ACTRT2 QTGAL INHBA CDK5RAP1 TPGS2 MAFF KIF7 GAB2 CREB3L2 CHCHD7 SOAT1 ADGRD1 MICOS10 HHIP SNORC RPS6KB1 CDC16 SPATA31C2 SLC38A9 COL11A1 TCF7L2 DLK1 FGF1 SLC52A3 TTC7A CSF1 SERPINE2 OR9Q1 SMAD7 NIPBL FOXD2 KCNQ1 MOCS1 MOV10 CUX2 NPR3 KMT2B MED13L LMAN2L KLF11 ANAPC10 SIGLEC14 RRBP1 FKBP6 PTP4A2 ELF2 DNM3 NT5C1B-RDH14 EPB41L2 INTS3 NCOR2 DOCK3 BCL6 ARHGAP26 AURKA SREK1 PARP12 INSR LHPP PIK3R1 PTBP3 B4GALNT3 CCDC80 CAMK1D GLI4 PIP4K2B RPS11 HMCES DNMT3A UBE2D2 LOX TCP11 MAP3K12 PCSK6 SMCHD1 BPNT2 ZNF652 BICD2 FAM76B CRISPLD2 TRIM8 KIF3B KIF1A WNT9A NME6 KPNB1 IGF1 B4GALT1 SERPINH1 ADAM12 CHSY1 LSM3 LAMC1 ADAMTSL3 SPAG17 SOX9 SPTY2D1 GNA12 ABRAXAS2 PCGF5 CCDC91 E2F7 PHTF2 GLDC FAM53C PTPN9 PTEN DLC1 MECOM SOBP FILIP1 KPNA3 BCKDHA RREB1 TMEM129 MTERF4 ZNF563 PPP1R3C MTTP UNCX CD2AP HMGA2 ZNF878 FOXK2 DDAH1 TACR3 RAD51B GRB14 FOXL1 CPPED1 TMEM176A NOG NR6A1 BRD4 MEGF9 TSPAN3 BMP2 IL16 CISD1 CHD1L ABCF2 PEX2 PLPP3 TENT4A COL15A1 ZNF483 PDE10A GMDS IGFBP3 GNPTAB IKZF3 DNAAF10 SNAI1 ATP13A2 CLDN22 LTBP2 SRRM2 ZNF311 CCDC9B CHCHD3 ATG7 TET2 MOS SLC12A2 LPAR1 NEDD1 DDX27 FEZ2 REST PDE3A SLC12A1 ZBTB4 CS AURKAIP1 TMBIM1 ARFGAP2 IGF2 L3MBTL3 ANKFN1 TPCN2 QPCT FAM124B MYO9B ANKRD9 BBS4 FADS3 RCBTB2 NHEJ1 QSOX2 CFDP1 FYN ADGRG6 LY75 FOXP1 GDPD5 VEPH1 CRISPLD1 RYBP COL12A1 ADAMTS3 RPGRIP1 TNPO1 ZNF438 CLOCK USP36 GLI2 SF3B4 PLCD4 ZNF608 CAST NTAN1 SLC41A2 ARHGEF12 TEAD1 CHD3 MKX SPRY4 DCP2 RYK FOXO3 CDK10 RCBTB1 CDK6 RUNX3 ISL2 EIF3H PRKG2 NCLN CDC42BPA LSM2 DET1 COL9A2 CREBRF FBLN5 SNX14 CCDC3 FMN1 M6PR ETS1 GLDN PAFAH1B1

Column: 41586_2022_5275_MOESM3_ESM.xlsx-ST7_-_COJO_-_AFR-Unnamed_18
Caption: We performed genetic analysis of up to 5,380,080 individuals from 28**1**  This file contains Supplementary Tables 1–16
Genes (327): LRRK1 AREL1 IGFBP4 PDE5A ATAD2 NUCKS1 STAG1 COP1 ANAPC13 TIPE3 ATAD5 CLDN22 RREB1 WNK1 ZRANB1 WDR26 ADAMTS3 ADAMTS6 EIF4H GCK LTBP3 SMIM29 ADGRG6 SIX6 CYP17A1 CD163 GDF5 DNM3 STRBP IFT43 KCNQ1 TGFB2 RAD51B TRMO LCOR PAWR CRISPLD2 FRS2 FBN1 FKBP9 IGF2BP3 ELN CRY1 PHKB ACOT13 KIAA1614 LRFN4 CABLES1 DYM SUPT3H POLD3 PDE4D MYO9B TMEM270 CCDC50 QSOX2 COL24A1 SLCO1C1 METTL1 SLC38A4 MAP2K2 PACRG PHF20 MORC2 CRIM1 SLC22A3 MS4A3 SMOX FGF18 ZKSCAN1 TASOR SREBF1 CPZ MAP2K6 FAM124B COL11A1 FKBP8 TET2 PIK3R1 ATXN10 PLPP3 NAP1L5 EXOC6B ADAM28 HDAC11 DIS3L2 TEAD1 SAMHD1 IGF2 PMCH CDK6 B4GALNT3 IGF1R JHY SDC2 IGFALS PAPPA2 BCL6B NEDD4 FGFR4 IGF2BP2 PEX2 H4C8 WIF1 SDR16C5 ACTR1A TULP4 SPAG8 NTHL1 FAM3C TCP11 GLI2 SPRED2 SATB2 XRCC1 PLPP1 PRIM1 FHIT NFATC1 TEX46 SERPINH1 HMCES TMEM106B ASXL2 DDIT4 CDKN2C PPM1B TMEM38B NFE2L1 EYA4 SENP6 ZBTB38 ARID3B CRNKL1 KATNAL1 FOXP1 ODAD2 CCDC3 B4GALT6 TRABD2B TLK1 TACR3 ANP32B MC4R CENPW HMGA2 TNS3 EMSY APOH PTP4A2 ARHGEF12 SPATA33 VGLL2 HTR2A TTLL5 ADCY9 LIN28A SH3GL3 DGKI ZFHX3 LOXL2 PLEC PHF11 MEF2D EFEMP1 MAP3K1 BNC2 CLDN4 ERC2 FNDC3B IGFBP3 ANO1 WARS2 ZNFX1 ZFAT BCKDHA ICE2 ZNF76 UBP1 GPATCH2 BCKDHB ZNF483 PTCH1 HLA-DRB1 DOT1L HDLBP GLIS1 E2F7 ADCY2 CCDC91 SPAG17 ZNF341 CCNF NUP37 PIP4K2A ENC1 TRAM2 SLC4A4 CRISPLD1 PPARD HABP4 HDAC5 HOXD4 KLF11 GHSR DAAM2 BMP6 LCORL REST SIRAL2 NPR3 ESR1 TSPAN3 PTEN BRICD5 EPS15 CCND1 DRAM1 TPO HLA-B USP54 HDAC9 ZMIZ1 FGFRL1 OR6C75 LTBP2 DLC1 GSDMC NCOA7 THADA BMP2K ZCCHC24 LTBP1 KCTD1 DYSF LIN28B ADAMTS17 NRXN3 FOXD2 NPLOC4 ATF7IP NUDT4B TTLL4 GPBP1L1 SLC16A9 SYTL2 SPI1 TSEN15 UNC80 ADAMTSL3 SYN3 TARS1 RYK GDPD5 ACAN MYH7B BICRA CATSPER3 INSR SMOC2 UIMC1 HTRA1 CFAP65 MAP7D1 PRKG2 TRIP11 EZH2 PODXL TMEM100 P4HA1 PLEKHG4 MTOR TFAP4 SORL1 ETV6 TBX4 C1orf105 EIF3H PKN2 SAMD9 ADCY3 ZNF44 L3MBTL3 TECTB PDLIM4 CCDC88A BNIP1 ANGPTL2 RFLNA SOCS2 ATP13A2 PEMT DCUN1D4 ITPK1 IGF1 EML1 TNC SFMBT1 BPNT2 NINL TENT5A CYP26B1 RAB28 EPB41L2 ERC1 TUT7 BMAL1 MFHAS1 DOCK3 KIZ KCNJ12 MSI2 OVOL1 CDH12 CD79B ABCB1 SPRY2 DMRTA2 C11orf68 ZNF462 NNT RAPSN MFGE8 TWIST1 ZBTB4 GNA12 ADAP2

Column: 41586_2022_5275_MOESM3_ESM.xlsx-ST8_-_COJO_SAS-Unnamed_18
Caption: We performed genetic analysis of up to 5,380,080 individuals from 28**1**  This file contains Supplementary Tables 1–16
Genes (56): TRIP11 HLA-DRA MTMR11 L3MBTL3 EFEMP1 HMGA1 BMP2 SFMBT1 CABLES1 SLF2 GRB2 FOXO3 ZNF165 HMGA2 ADGRG6 TSEN15 SOCS2 CD79B GIP SLC25A37 ADAMTSL3 IGF1 DIS3L2 ZBTB38 PAPPA2 CTDSP2 DCAF16 IGFBP4 HMCES H4C6 PPIF GDF5 SLC38A9 ACAN CYP19A1 FRS2 CHCHD7 TC2N ANAPC13 REST IGF1R HERC1 SENP6 JHY PLXDC2 SOCS5 FBXW11 NCAN ATP13A2 BMP6 ADAMTS3 ESR1 GSDMC SIX6 PRKG2 SPAG17

Column: 41586_2022_5275_MOESM3_ESM.xlsx-ST11_-_OMIM_genes-Unnamed_3
Caption: We performed genetic analysis of up to 5,380,080 individuals from 28**1**  This file contains Supplementary Tables 1–16
Genes (458): SEC23A INTS1 PAPSS2 PCYT1A SECISBP2 IFT52 ADAMTS17 OTX2 COLEC10 PAM16 ERCC8 NDUFAF6 PPM1D GHSR BBS12 BBS9 TBL1XR1 ALPL RPL35A RNASE3 XYLT2 TRIM32 SLC35C1 POU1F1 SMARCA2 WNT7A GHRHR SLC34A3 BANF1 FAM20C GINS1 NBAS SERPINF1 PEX7 EXTL3 TBX1 KCNJ2 FANCF BBS10 ERCC4 TTC21B TRAIP NRAS TONSL IQCE PCNT GMNN USB1 TBX5 ACAN FAR1 HMGA2 NKX3-2 SHOC2 TRPV4 SEMA3E PIK3R1 LRP5 CDC45 MATN3 IARS2 LAMTOR2 SLX4 ATP8B1 PRMT7 EP300 COL9A2 HDAC4 PPP3CA HYAL1 PUS7 RNF135 WRN GHR FUT8 BRCA1 LIFR DONSON RAD51C POC1A RBBP8 TNFRSF11B TECPR2 EIF4A3 DHCR7 MMP2 B3GALT6 PIGV PTHLH PEX5 SUMF1 NDE1 CHSY1 CSNK2A1 GTF2E2 TRIM37 MAP2K2 FAM111A FGFR3 BRCA2 KMT2D AFF4 DYNC2LI1 WDR19 ALDH18A1 SLC29A3 CEP152 ZBTB16 ORC1 CTC1 MKS1 FZD2 THRA MSX2 GLI2 BRF1 NPR2 FANCE TGFB3 SDHAF1 CTSK THOC6 MPLKIP MAP3K7 FBXO11 UBR1 RNF168 MCM4 NSD1 CYP11B1 SMC3 WDR37 GDF5 SOS2 STAT5B ARID2 PDE3A IFT140 ANKRD11 ALG12 IDUA NXN BMPR1B TTI2 COL2A1 ACTG1 NOG DYNC2H1 AGPS DHODH SLC4A4 AKT1 EBF3 HOXD13 TBX6 PTDSS1 OBSL1 HSPA9 FIG4 RAI1 GALNS EVC2 MKKS DVL1 DDR2 ROR2 CEP57 DYM CTDP1 PLK4 LZTR1 MGAT2 RRAS2 NSMCE2 ERCC2 BBS5 TUBGCP6 ARHGAP31 DNAJC21 SMARCA4 BHLHA9 IGF2 NANS CHST14 POLR3A SON PPP2R3C PLCB3 PIEZO2 FANCC CEP290 FN1 PAX8 TGFB2 ACTB LOX POLR3B SLC2A2 SNRPB COL1A1 MAP2K1 ATR EVC POLE LMNA ZNF148 IHH PPP1CB GSC PIK3C2A CDT1 MTHFS COL10A1 SP7 IGF1 FANCA NIPBL TCTN3 GPX4 RAB33B TRAPPC6B BBS1 SLC39A13 XYLT1 PISD BRAF RPS17 ORC4 RPS28 MGP ZBTB18 HOXA13 KMT2C ADAMTS10 RSPRY1 FBN2 NSUN2 TGFBR2 INPP5K WNT1 SMARCAL1 CPAP RECQL4 RPS24 WNT3 ADAMTSL2 CDK5RAP2 THRB ARSB SLC39A8 PDGFRB ANTXR1 EZH2 B4GALT7 FLNB INPPL1 MYCN RPS7 TOP3A NOTCH2 RPL13 XRCC4 RPL5 CREBBP GZF1 EXT1 B3GAT3 DLL3 DIS3L2 NF1 SIL1 EXOSC2 GRIN2A AKT2 GLB1 ERCC3 SKI DNMT3A TBCE NLRP3 CDKN1C TRIP11 KDM3B PTPN11 COL11A1 UBE3B MBD5 IGF1R KIF22 SRCAP CKAP2L RUNX2 NBN LHX3 GNPTAB RIT1 ACP5 POGZ CDC6 CSGALNACT1 ANAPC1 WNT5A FANCI KMT2A SOX11 IFITM5 TBX4 FBXL3 WDR81 NOTCH1 BMP1 PTH1R HESX1 BRPF1 CRTAP MRAS GLI3 BBS7 CEP120 SMARCE1 RINT1 CAMK2G DDRGK1 MC4R FBN1 TMEM165 SEC24D TGFBR1 BBS4 TBX15 DHCR24 RAB23 COL9A3 LBR MMP9 FGFR1 GH1 SMAD4 TBX3 IFT80 SMARCB1 HSPG2 IFT172 PRKAR1A EXOC6B P4HB COL1A2 FGFR2 FANCL GPC6 SGMS2 ORC6 COL27A1 CEP63 ARID1A COL11A2 STAMBP CYP21A2 HRAS CWC27 ARCN1 SLC25A24 CRIPT AP4S1 TKT IFT122 CBL FBXW11 CCDC8 COG7 CTSA CREB3L1 SFRP4 COG1 POP1 RPL11 CYP19A1 IFT43 SOST FANCG LIG4 AGL RPS26 TRMT10A MAF PDE4D FANCD2 TGDS PPP1R15B LMBR1 RFT1 PTCH1 RPS19 ARID1B LARP7 RBPJ CHD7 DOCK6 NFIX EIF2AK3 ARL6 BBS2 BUB1B SLC26A2 DPF2 EXT2 BMP2 MMP13 GNAS COMP PNPLA6 NEK1 GUSB LHX4 PLOD2 CUL7 RBM28 JAK1 ERCC6 RPL26 SLC10A7 WDR35 MAGEL2 CHST3 VPS13B SPARC PROP1 MYSM1 DVL3 MAB21L2 COL9A1 ESR1 FUCA1 JAG1 FKBP10 TRPS1 HES7 DYNC1I2 PUF60 TCF4 EOGT MASP1 WDR4 LRP4 SLC35D1 RTTN LTBP3 DMP1 GNPTG SOX9 FANCM CDK10 CANT1 ESCO2 KRAS ADAMTS2 QRICH1 GNPAT
